Paper: PMC6467245
Gene lists read by software from the paper's tables and supplementary files (Rummagene). Names were converted to human gene symbols, whatever the organism studied; row order is not kept.

Column: LSA-2019-00392.nxml--Gene_name
Caption: similarity and based on the list of 79 human DUBs (Dupont et al, 2009) (**Table 1**)  Complete list of the 75 human known or predicted DUBs and their fly homologue, when known or predicted, based on sequence similarity. Where available, Entrez/PubMed gene ID and fly gene name is providedUCHL1UCHL3BAP1UCHL5/UCH37DUB3USP1USP2USP3USP4USP5USP6USP7/HAUSPUSP8/USPYUSP9X/FAMUSP10USP11USP12USP13USP14USP15USP16USP18USP19USP20USP21USP22USP24USP25USP26USP27XUSP28USP29USP30USP31USP32USP33USP34USP35USP36USP37USP38USP39USP40USP41USP42USP43USP44USP45USP46USP47USP48USP49USP50USP51USP52USP53USP54OTUB1CYLDTNFAIP3/A20OTUD1YOD1OTUD3OTUD4OTUD6AOTUD6BOTUD7AOTUD7BTRABIDATXN3ATX3LJOSD1JOSD2AMSH/STAMBPAMSH-LP
Genes (67): ATXN3, BAP1, CYLD, JOSD1, JOSD2, OTUB1, OTUD1, OTUD3, OTUD4, OTUD6A, OTUD6B, OTUD7A, OTUD7B, PAN2, STAMBPL1, UCHL1, UCHL3, USP1, USP10, USP11, USP12, USP13, USP14, USP15, USP16, USP17L2, USP18, USP19, USP2, USP20, USP21, USP22, USP24, USP25, USP26, USP27X, USP28, USP29, USP3, USP30, USP31, USP32, USP33, USP34, USP35, USP36, USP37, USP38, USP39, USP4, USP40, USP42, USP43, USP44, USP45, USP46, USP47, USP48, USP49, USP5, USP50, USP51, USP53, USP54, USP6, YOD1, ZRANB1
